Paper: PMC8807234
Gene lists read by software from the paper's tables and supplementary files (Rummagene). Names were converted to human gene symbols, whatever the organism studied; row order is not kept.

Column: jiac007_suppl_supplementary_material.docx-0-Gene
Genes (9): CCL2, CXCL10, IL10, IL17A, IL2, IL4, IL6, IL7, SDHA
